Gene lists read by software from the paper's tables and supplementary files (Rummagene). Names were converted to human gene symbols, whatever the organism studied; row order is not kept.

Genes (10): AP2A2 DHX15 EIF3B HNRNPU KHSRP MCM3 MCM6 PLOD1 RRM1 SFPQ
Column: medscimonit-24-9151.nxml--Protein
Caption: (red box in Figure 7A, indicated by black arrow) (Figure 7A). LC-MS differentiated proteins (**Table 6**)  Proteins binding with piR-823 analyzed by LC-MSHNRPUSFPQPSARIR1MCM6PLOD1FUBP2AP2A2AT2A2EIF3BDHX15MCM3

Paper: PMC6319143
